Gene lists read by software from the paper's tables and supplementary files (Rummagene). Names were converted to human gene symbols, whatever the organism studied; row order is not kept.

Genes (6): MEFV, MVK, NLRC4, NLRP12, NLRP3, PLCG2
Column: 41598_2024_Article_51320.nxml--Unnamed_0
Caption: Exome sequencing was performed with an average alignment coverage over the target region of **2**  Burden of deleterious rare alleles in PMR patients and controlsNLRP12PLCG2NLRP3MEFVNLRC4MVKMultigene analysis

Paper: PMC10767114
